Source: Rummagene, which extracts columns of genes from supplementary tables. Genes are given as human symbols even where the study used another organism, and not in the table's order.

Genes (13): ABCA2, ABCB1, ABCG2, BCL2L2, HRK, IGF1R, KLF2, LIN28B, NKX3-1, SIX1, TNFRSF10B, TP73, ZNF501
Column: srep36754.nxml--ABC_transporter_genes
Caption: 10.8 and 9.7 fold upregulation, respectively. The results are summarised in Fig. 6 and **Table 4**  Chromosomal aberrations and corresponding deregulated genes. Comparison between aCGH and RNA sequencing profiles. Significance levels were all below p<0.001DNAJC11ABCC5, ABCF3, DNAJB11, DNAJC19NEIL3ABCB1JAG2BCL2MMP9SH3KBP1ABCD1RAB24LRP10CD93CEBPB, COL9A3, SLC9A8

Genes (11): BNIP3, CCDC88B, DNAJC15, EPHA1, HMOX1, HSPH1, IRAK3, ITK, PDLIM1, PRKAR2A, PRKCA
Column: srep36754.nxml--Necroptosis_genes

Genes (6): BEX3, CYP27B1, GLUL, IL6R, NEIL2, PTGDR2
Column: srep36754.nxml--Unnamed_4

Genes (32): ABCA2, ABCB1, ABCG2, AS3MT, BBC3, BNIP3, CCND2, CD44, CD8A, COL1A1, CXADR, CYP27B1, DNAJC15, DTX1, FOXO1, FZD7, GATA2, GZMA, HMOX1, HSPH1, IGF1R, LRP5, NEIL2, PDLIM1, PON2, POU2AF1, PRKCA, SLC25A13, SLC2A3, SLCO3A1, TCF7, TST
Column: srep36754.nxml--Gene_ID

Genes (11): ABCB1, ABCD1, BCL2, CD93, DNAJC11, JAG2, LRP10, MMP9, NEIL3, RAB24, SH3KBP1
Column: srep36754.nxml--Annotated_genes_up-regulated_down-regulated

Paper: PMC5099876
